Gene lists read by software from the paper's tables and supplementary files (Rummagene). Names were converted to human gene symbols, whatever the organism studied; row order is not kept.

Genes (6): BYSL CDKN1A MOCS1 RNF8 TAF8 TBC1D22B
Column: pone.0064468.s004.doc-0-Candidate_gene; pone.0064468.s002.doc-0-Candidate_gene; pone.0064468.s002.doc-0-Position_in_transcript; pone.0064468.s002.doc-0-Genotype_mt_wt_2; pone.0064468.s002.doc-0-Genotype_mt_wt_2_1
Caption: min. The detail information about primers, annealing temperatures and product characteristics are shown in **Table S4**  Primers used for amplification of the top ranked candidate genes. (DOC)  Click here for additional data file

Genes (26): APOBEC2 BTBD9 BYSL CCND3 CDKN1A FRS3 GUCA1A GUCA1B KCNK17 KCTD20 MAPK13 MAPK14 MED20 MOCS1 MRPS10 NFYA PI16 PIM1 PNPLA1 PPIL1 RNF8 TAF8 TBC1D22B TOMM6 TREM1 TREM2
Column: pone.0064468.s001.doc-0-Gene_abbreviation
Caption: represented an overall enrichment signal for the association of the candidate gene to AS (**Table S1**)  Candidate genes list ranked by optimization strategy. (DOC)  Click here for additional data file

Paper: PMC3655968
